Paper: PMC12643046
Gene lists read by software from the paper's tables and supplementary files (Rummagene). Names were converted to human gene symbols, whatever the organism studied; row order is not kept.

Column: JCMM-29-e70956.nxml-TABLE_1-Gene
Genes (5): ACTB, MMP2, MMP9, PCNA, PTGER4
